Paper: PMC6834341
Gene lists read by software from the paper's tables and supplementary files (Rummagene). Names were converted to human gene symbols, whatever the organism studied; row order is not kept.

Column: v1.xml-Table_I-Human
Genes (9): BTNL3, ERMAP, BTNL2, BTNL8, MOG, BTN2A2, BTN2A1, BTNL9, BTN1A1

Column: v1.xml-Table_I-Murine
Genes (6): BTN2A2, BTN1A1, BTNL9, ERMAP, MOG, BTNL2
